Paper: PMC3586311
Gene lists read by software from the paper's tables and supplementary files (Rummagene). Names were converted to human gene symbols, whatever the organism studied; row order is not kept.

Column: v1.xml-Table_1-Vector
Genes (7): C2, C7, C9, C4A, C5, C3, C6
